Gene lists read by software from the paper's tables and supplementary files (Rummagene). Names were converted to human gene symbols, whatever the organism studied; row order is not kept.

Genes (5): CYP1A1, HSD11B2, HTR2A, NR3C1, RUNX3
Column: nihms700129.nxml--Genes_or_elements_identified
Caption: **Table 1**  Studies observing differential placental methylation patterns associated with in utero exposure to nicotine or to maternal cigarette smoking during pregnancyHSD11B2GTF2H2C, GTF2H2DRUNX3HTR2ACYP1A1STX5, FUT11, TUSC3, FAN1, and ZNF671 associated with both smoking and birth weight; PURA, GTF2H2, GCA, GPR135, and HKR1 associated with smokingNR3C1LINE-1; AluYb8

Paper: PMC4507353
